Paper: PMC10353998 (part 2 of 25)
Gene lists read by software from the paper's tables and supplementary files (Rummagene). Names were converted to human gene symbols, whatever the organism studied; row order is not kept.

Column: 41467_2023_39965_MOESM7_ESM.xlsx-WTvsP633Lnuc_RI-Unnamed_1
Caption: to RBM20-WT iPSC-CMs, we employed rMATS33. We observed fewer differential splicing events in P633L-nuc (23**4**)  Supplementary Data 4
Genes (2344): TTC12, RND1, ZSWIM7, RAB4B, SLC41A3, RPS13, KDM5B, NPC1, SEMA3B, SCLY, CNOT3, FAHD2A, IFRD2, IRF3, ZCCHC8, ARRDC1, PTK7, ITPRID2, CEP104, ZCCHC18, LPCAT4, TAF1C, MTHFD2, PITRM1, ACAD11, GCA, PDHB, BRD2, CHKB, MRPL23, DGAT1, SPAG5, GTF3C1, INPPL1, RFC5, WDR83, BTN3A2, PRMT2, TMEM185A, FNDC4, GARS1, ZNF266, OAZ1, TACO1, SNX17, TBC1D25, LYPLA2, RPL30, METTL5, AZIN2, IRAK1, MAP4K2, GPATCH2L, RPS16, STK16, TRAPPC11, ZMIZ2, THOC6, ARL6IP4, CLTCL1, ADCK5, RPL13A, STARD3NL, PSMB10, PSMD2, YBX2, NBPF26, AKNA, F12, USF2, PRKAG1, MSL1, FAM219B, KLHDC4, RAB34, LGALS9, SSRP1, PPP2R5D, ABHD14B, RALGAPA1, EFCAB14, TAF15, ANXA4, MAN2A2, HNRNPU, RAB7A, TMC6, PLEKHG3, CRIP2, ANKLE1, ACTR3, TMED9, YBX3, SLC39A9, PYCR1, ECHDC2, PMPCA, USP14, TRA2A, GRIP2, MLX, HAUS7, DYNC2H1, PAN2, PDE4DIP, NAGPA, RUFY1, LAMTOR5, WBP1, RAVER1, AAAS, P3H1, PREB, EIF3I, CDIPT, AKR1C2, DNAH2, TSEN2, MED6, NDUFA5, NPIPA1, RBM39, SMIM7, CMTM4, CEP290, GRIN2C, HEXD, UHMK1, KRT8, MDK, CENPV, AIFM1, DISP1, DMKN, CSK, RGS4, VIM, E2F4, GAK, RBM25, CD151, ACHE, PAQR6, NNT, NUP85, NT5C2, BDH2, MTA1, XAB2, EIF4G1, TCEAL4, CIMAP3, ATAT1, IGSF9, TEDC2, ABCA7, SUN2, DVL3, MMS22L, PLD2, RAN, DCTN1, RPL18, DUS4L-BCAP29, DNAJB12, SMARCE1, SLC75A1, ZNHIT6, HAAO, SMARCC2, DET1, CAPRIN2, ASPSCR1, CERS4, CEACAM19, PCCB, CSRP1, RPL28, ARID5A, CYTH2, ADCY6, S100A13, GPC1, KATNB1, OTUD5, GPT, EPSTI1, CDCA7, ILKAP, UBE2T, BSDC1, FCHSD1, BRAT1, GMPPB, HAX1, CLU, MTMR2, TMEM222, CNNM3, ADAMTS10, INO80E, ALPK1, IFT43, PLXNB2, PODXL, RPS23, SLC2A3, MANSC1, DGKZ, TVP23C, ECSIT, RAD50, E4F1, NSMAF, CTSD, SORBS3, DPP3, MCRS1, LARGE1, MAT2A, ATAD3B, REX1BD, AP1G1, FAM50A, CC2D1B, PCDH18, HMGN1, ZNF655, AQP10, TOX4, TMEM79, RPGR, GIGYF1, ATXN7L2, BPTF, SMOX, ZGPAT, NCAPD2, RPS24, GADD45B, ATRIP, DOCK9, NARF, CXXC1, PTCH1, PMM1, IFT80, DCAF13, ASL, NR2C2, IQCC, WDR6, NAGK, FGFR1, DSN1, TRAPPC6B, FAF2, SHISA5, MBD1, KDM6A, NCOR2, CYP4V2, SLC37A4, PRKAG2, MAGOHB, AACS, SLC33A1, PA2G4, FAM135A, OPLAH, CDK16, PCSK7, NUDT8, CAPN1, RFNG, RPS17, TUBB6, GIT1, SGSM3, ATP1A3, CACNB3, SYTL3, MIB2, TRIM22, KAT8, COPS6, MROH6, HMG20B, XBP1, SPATA7, HNRNPM, STK11, RELB, MYO18A, KRT80, NBPF9, DKC1, DNMT1, IFFO1, RIPK1, TJAP1, MTHFR, EGLN2, ACBD5, ARL16, DNAJC2, SLC2A4RG, RPS15A, PLOD3, MBNL2, HDAC10, ANKRD13B, WDR11, HPN, CD72, LIME1, OCIAD2, TMSB4X, BTBD3, DYNC1LI1, ATP6AP2, PIGT, FLNA, HFE, SYVN1, RPL8, ANXA5, DYNC1H1, TMEM175, STRIP1, TMEM161A, HSD11B1L, EFHC1, ABHD17A, ALDH1L1, RNF10, NOP56, ARHGDIA, VARS1, RETREG2, SLC3A2, ELMO2, RABGGTB, PTP4A3, IPO4, ABCC10, GUK1, HDAC3, COMMD4, SPACA6, TMEM150A, MINK1, MPDZ, CLUH, HSPG2, CCNDBP1, PRICKLE3, MYH7B, SPAG7, CIT, SARM1, RABGGTA, SEPTIN5, CREBRF, GBP1, CPSF1, TSPAN4, FSCN2, CDC37, FLT4, FURIN, TRO, UBE2Q1, ZMYM5, HOOK2, PFAS, ADARB1, RSRP1, CYBA, HNRNPH1, CPNE1, FBF1, COLEC12, KCNAB2, PGAP2, BTF3, CWC15, EML2, COL1A2, PDZD7, ITGB1, CRELD1, TMEM8B, PTBP2, LRP1, POLR3GL, GON4L, AQP3, EGFL8, PDLIM4, JMJD7-PLA2G4B, CCDC180, NUDT5, DDX24, MRPS18A, PSEN2, MTCH1, DPP7, HADH, STX16, SETD5, PTGES2, MYO15B, BAG6, RPL31, SLC6A9, RAB24, COX4I1, DHX57, SIRT2, MED23, CCS, WDR19, HID1, ESYT1, MICAL1, NF1, TSPAN31, PIDD1, GSTK1, CHD1L, PLCD1, TRAF4, PCK2, PHB1, PTGS2, P4HTM, ARMCX4, MARK2, HTT, ZDHHC12, CCDC88A, TRPM4, MAP2K7, OLFML3, COPS3, SHPRH, UQCRQ, ARHGAP33, TTC14, VPS13B, SLC35H1, CCT8, MMS19, TCOF1, PCYT2, TCEA2, MROH1, SERPING1, DGKA, MYL6B, RSL24D1, RNF167, ITGB1BP1, ORAI1, MRPL52, EFTUD2, HMGXB3, E2F5, BPHL, MYD88, EPHA1, SETMAR, EIF5A, CDCA2, PHPT1, TAF9B, EFNA1, PCYT1A, IGF2R, CUL7, C9orf72, ISCU, GRSF1, RPL17, IFT88, SLC25A45, TSLIG2, ACP6, LRCH4, KATNBL1, GTF3C2, SAMHD1, SLC7A6OS, GORASP1, PHYHD1, EPB41L2, N4BP2L2, DTX3, BRF1, PLAGL1, RPP21, TFG, NDUFA11, EIF1, DCTN2, PSMA1, HDAC1, SELENOS, MAGED2, B4GALT3, PTPRZ1, DEF8, NECAB3, HELZ2, EME2, ZSWIM8, CLMN, PRAM1, AHCY, STAT3, KLK5, UBE3A, LUC7L, TBK1, FADS3, RBM6, MMP11, MAT2B, TAF6, OCEL1, UPF1, EPS8L1, EEIG1, CAPZB, CHD6, MARCHF6, TINAGL1, STARD9, MYBBP1A, PQBP1, UBE2V1, RCHY1, MFN2, SKIC3, CPLANE1, SSBP4, RPS7, CDH8, C1orf174, SLC22A17, SHMT2, RINL, AMZ2, B9D1, CDK18, SIDT2, NUBP2, ZNF598, MST1, RMP64, MYH14, MCF2L2, GNB3, CACNA2D2, CENPX, RPL9, RPL7A, FANK1, MACF1, NCAPG2, TM4SF1, ZSCAN21, TNS2, KDM5D, AKR1B1, TM7SF2, MEGF6, TIMM17B, COL9A3, RUVBL2, GLYCTK, PKD1, ADSL, ZNF577, DDX56, MZF1, SUSD2, TRABD, CDC23, NOP2, PIGA, PPP1R35, QARS1, FN1, WDR55, CNST, NFKBID, RAD54L2, NT5DC2, LLGL1, KIF22, WRAP53, SYMPK, TMEM208, ZNF333, GBGT1, TBCA, AXIN1, CEP192, AKT2, PIGO, RPLP1, C21orf58, EEPD1, DMAP1, KRT18, CYP51A1, CALCOCO1, OXA1L, PHB2, MUS81, CD82, SGTA, GTPBP2, STAT2, VPS39, ALDH4A1, PGAP3, CHMP1A, EFCAB12, ALKBH6, SRSF2, SREBF1, XPOT, PKD2, HSPA8, EIF3E, COL3A1, CHRNB1, VPS26C, DFFB, NEK1, ABCF3, RGS11, PER1, AMD1, FBXL8, NXF1, PPP1R16A, NDUFAF7, CCAR2, TMEM33, GABRG2, SCARB1, TATDN1, CAPN2, ANKRD54, RIOK1, GRK2, SHFL, COQ10A, GGA2, DRC3, MSL3, NPHP4, RPP30, KDM3A, RWDD2B, NFKBIA, HLA-A, RPL18A, MICU2, BMI1, KLHDC2, COG4, CTU2, PLA2G4B, TRIM33, EXOSC9, SLC52A2, BTBD19, PHKG2, JTB, LAMP1, SEMA4B, ZNF226, ANXA2, USP16, CMYA5, RUSC1, CCDC28B, IBTK, ZKSCAN1, TRIP6, AASS, ZNF160, NUP35, SCRN2, PRP4K, ACAD8, SLC26A6, PIGQ, ARHGEF16, YIPF3, NDUFS3, CANT1, LARP1B, YPEL4, BHLHE40, RAPGEF3, PLK2, EYA1, SCARB2, MYSM1, RMC1, NPAS2, SAMD8, TGFB1I1, AAMP, COQ8A, FCGRT, PPP1R12C, POLR2G, ARGLU1, NUMA1, TRPV6, GREP1, ANAPC5, NOL3, GET4, GBF1, CCDC14, TPM4, COPS5, MTX1, MAGED1, NELFE, XRCC1, CFAP119, SNX32, RGS1, ARHGEF4, ABCG1, GNPTG, IL1B, TMEM106A, LZTS3, FBL, KRTCAP2, TCAIM, ACTR1B, CTC1, SLC47A1, MBP, NDUFB10, SLC25A39, ITFG2, NPEPL1, ZDHHC5, RNASEH2A, MOV10, GATD3, CLK4, TFAP4, PSME2, MYRF, PRODH, EXOSC2, SCRIB, THBS1, DPM2, ARHGAP9, ARF5, NOP16, RSKR, CNBP, ENDOV, FGD3, G3BP1, PLEKHA1, POLR3C, GNAS, MED17, L3MBTL1, PILRB, RELA, NFATC4, TRIM41, PHAF1, CCNK, SLC10A3, ARAP3, MAP7D1, RAB3IP, DGCR2, CDK10, RLIG1, NIP7, ALOX15, RGS2, PSMC1, UAP1L1, MRPS24, FDXR, CCDC90B, BBS2, GAPDH, WDR97, UBQLN1, PDPR, CAST, RC3H2, MCM7, PABPC1, SEC14L2, MLST8, VWCE, SCAMP2, PSRC1, EXOC7, PSMD4, SERAC1, CDC40, ARPC3, MRPL28, HNRNPC, DENND4C, CLN3, KANK1, HNRNPA2B1, ATPAF2, WDTC1, ATG4B, PBXIP1, LEMD3, VWA5A, CRTC2, MOB2, CETN2, ARHGAP27, KRI1, MPHOSPH8, DENND6B, WDR24, DDX11, HADHA, KLHDC9, NPEPPS, DRG2, SKP2, WDR70, CD46, RAD9A, TMEM205, DHRS12, DNAJB1, TANC1, PSMC3IP, TMEM176A, MAP3K12, ELOB, PIN1, NPM1, ACTB, SPATA20, ELP1, PPOX, PLSCR3, ING4, SLC20A1, REV1, BICD2, ADHFE1, TSLIG3C, PPP2CB, SLC7A6, TMEM147, NIT1, CUTA, TMEM41B, HNRNPA3, NME3, CCNB2, VPS52, BCKDK, POMZP3, TPR, OBSL1, FAM133B, KMT2E, F11R, CDK5RAP3, TMEM191B, USP34, DDX5, LRSAM1, SELENBP1, GGA3, EEF1D, RPL19, DNAJC11, RNF214, ZC3H14, FKRP, ZC3H18, STUB1, USB1, TRPV1, TNFAIP2, SSR4, WHRN, CENPT, SETDB1, PAF1, MCRIP1, METTL4, PPP2R2B, RPS6KB1, MOG, PITPNM1, ACADVL, ZNF10, IDH3B, IMPDH2, CNKSR2, CPT1C, CHMP2A, B3GALNT1, HDLBP, NABP1, PNPLA2, FAAH, COL9A2, CYB5R2, ANKZF1, PDZD11, DNAJA3, GTPBP4, CYB5A, SPDYE5, TTC3, NOMO1, STK40, G6PC3, CDIN1, CPT1B, KDM5C, HSF1, VPS28, SALL3, KMT2D, ANKHD1-EIF4EBP3, TRMT1, HARS2, ITGA2B, CALM3, PLSCR1, KHDC4, PNPT1, ZBED11, PDCD2L, DDX55, ETV1, CHCHD7, SMARCA1, MED8, GTF2F1, RNASEK, LRRC57, ITGA10, ADAMTS1, IDI1, HMGN2, BRD9, CENATAC, MLF2, TDG, HEMK1, KIF1A, DUSP18, ZBTB35, ARHGAP21, TTC23, VILL, NGLY1, ADD1, PCBP4, TSPAN32, ATXN2L, TBC1D10A, CCDC78, GPS2, RPL37A, MRPL4, ANO7, RBM8A, PNP, ZNF711, OTUB1, SMARCB1, GLYR1, SART1, AKIP1, KIF5C, EIF4A1, ABCB8, NMT1, ERCC2, GSDMB, ZNF692, HSPD1, CYB5D1, PHLDB1, TTC19, POLR1C, TEPSIN, HNRNPL, CREBZF, ARSJ, FAM3A, EIF4A2, CC2D2A, PLCD4, PNISR, LEMD2, MPDU1, SLC2A1, GSTZ1, CCDC9B, MEN1, RREB1, GLG1, FARSA, MKS1, SAMD4A, KCP, RPL11, GATM, CIAO1, PHF1, NOL11, CAPN12, SAP30BP, PLPBP, PNKP, MTUS1, LDLRAP1, RSRC2, SRSF1, NPHP1, BCO2, FKBP2, DYNC1I2, GALE, PRR11, DDR1, CD9, SPIN3, NFE2L1, NR2C1, LRP8, PPP1R12A, SLC44A2, C19orf33, GBA2, ADAR, PTPN18, ITSN1, LMF2, ELAC2, ITIH4, FBXL6, ZNF76, TMEM98, PPP1CA, ASPG, LIN37, WHR1, TMEM141, SRSF7, HAGHL, DNAH10, CELSR1, POLD1, NACA, DNASE1, MSH5, HSPA9, NUDT6, ANKRD11, STX4, ZNF714, EPC1, UBR1, SH3TC2, UVSSA, GNL3, CBLB, ARF1, TPM2, DRC4, CDK13, TNS3, DPAGT1, GRN, KCNH8, ISYNA1, DPP4, GTF2H4, ASIC3, YJU2B, RALGDS, C8orf58, COL4A1, SDC3, SELENOP, INTS6, CLEC16A, USP2, EPHB6, FDX2, UCKL1, USP20, HTRA2, TDRP, CFAP20, AMT, RRP12, SOCS2, ECH1, CLCN7, SLC25A3, CHD8, CCDC183, GTF2H2, GPATCH4, NUCLEOLIN, CSF3R, NEK9, FAM241B, AQR, MRNIP, TWF2, SF3B1, ACAA1, LMNA, RANBP1, ZBTB17, TBCE, RABL6, HCFC1R1, MOK, MSTO1, CPNE2, DECR2, SULF2, VARS2, PHF12, DDX51, CORO1A, CTSL, TBC1D20, PTMA, TROAP, RPS11, KRT17, STRN4, PPP2R3B, ZZZ3, SGCE, HDAC7, PRICKLE4, UBC, FZD6, DLG3, DCAF15, ZNF276, MAPK7, MED25, ZFAND2B, NEU1, ZWINT, RGL2, ANKRD28, FAHD2B, DNM1, MARS1, USP42, KLHL21, RHOC, IFT27, NDUFB9, CEP164, SLC38A7, ECI2, ZFPL1, ERICH1, ANXA6, PNPLA7, CEP350, VPS16, KAZN, MIIP, P4HA2, ZDHHC4, POGZ, POR, RPSA, UNC93B1, TMEM218, MKNK2, USP21, LIG3, UCHL1, SUPT6H, ABCD4, NEIL1, ELOVL1, NAA40, MCOLN1, DZIP3, GCDH, IL31RA, ACBD4, MBD6, RBM45, PICK1, SNRPA1, PIH1D1, APBB3, PPME1, PLPP5, KRABD2, PSMA4, VPS51, CDCA3, CDK20, KLHL35, APEX1, PCBP2, RPS26, ELF3, PARP10, C9orf50, GFUS, LTC4S, MITD1, TLN2, RNH1, NDUFS7, GRINA, RELL2, IL11RA, UBXN1, CD74, PDIA2, TAP1, CNPPD1, ZNF317, ST3GAL1, PSMC4, DUS3L, PABIR3, DHX38, HNRNPA1, POMT1, TPP1, MAP3K14, DARS2, UBA5, RBM3, KLF8, TSC1, STX10, STAR, RNF207, CARD8, OBSCN, IK, PRR14, MAPK8IP3, SUPT7L, PHC1, SORD, ANKRD13D, MFN1, APEH, ZNF232, MAPK15, SLC2A6, STAT6, MKRN1, AKT1, CSNK2A1, HSP90B1, L3MBTL2, MGAT4B, FANCG, JAK1, SFI1, ZCRB1, PFKL, SMARCD3, THOP1, NUP160, HECTD3, MYL3, FAN1, SF3A2, YARS1, GNB2, NPR2, PTPRN, GDPD3, HSPB7, KIAA1217, DDIT3, ADAMTSL1, CCDC57, TLE2, NR1H2, CSNK1G2, SGK1, C1orf35, ARL8A, FHIP2B, EOGT, METTL3, ZYX, CDK4, ALG9, SDK1, MARK3, TRIM28, RPL10A, TPP2, MLXIP, SUGP2, IZUMO4, ACVR2B, HELLS, NSUN5, DDX39B, RGP1, LMOD3, BRPF1, ZFYVE26, PSMC5, TSTD1, PNCK, GSTP1, TKFC, KIZ, GDAP1, ECM1, CLK3, GPD2, RNF220, SLC25A37, CAD, LAMB1, NEK5, DDX19A, UROD, HARS1, DPEP1, COL1A1, CASKIN2, TMX2, NID2, PPT1, LIMS2, TMEM107, NPRL2, NISCH, POLE3, MPV17, SEPTIN3, C8orf33, TFPI, RHBDF2, VPS37A, BCKDHA, ZMYM3, SLC25A1, RGS12, C2CD2L, YIF1A, AKR1C1, UNC119, LSR, OXSM, PRPF31, RRM2, AP4M1, GMPR2, CDCA5, DPH7, PAXX, TRMT13, SPEG, PTPRM, AP5Z1, MKRN2, LAMA4, ALS2CL, STOML2, ZNF3, BIRC2, ARHGAP32, ANKS3, PKD1L2, TNS1, PRKCSH, MTG1, ORC2, MAEA, FIBP, CAPN3, TNFRSF25, FXYD5, KDM2B, SEPTIN4, RPS3, EIF2B4, ERBB3, CCNL2, RPL13, DNAJC7, RTF2, LAMB2, HNRNPLL, PLXNB1, MYO9B, BCS1L, ATP13A1, NUCB1, U2AF1L4, TPCN1, PIK3C2B, CPNE3, INVS, RENBP, TRPT1, ALAD, POLG, RABEPK, HYPK, TRIM69, SRA1, DDX17, MXRA8, FLII, XPNPEP1, ENO2, PGAP1, ATP6AP1, PWWP3A, TGOLN2, TMEM80, PSMD12, TIMM10B, MAP3K6, PRKRA, SUN1, TMEM259, RPL14, CAMK1, ROBO3, COMMD3, NUP88, HSD17B4, CELF2, CNTROB, SPMIP5, HCN3, BCL2L11, CTSH, TOP3B, MORF4L1, CERS2, GOLGA2, TCF3, PFDN5, PEAR1, PPM1M, TRIP10, QTRT1, BRAF, CYB5R1, ATF3, GET1, ACY1, RBM5, ZMYM2, EXOC3, METTL25B, SPSB3, SNX15, EIF5, IL32, P3H3, DGCR8, LLGL2, ATP13A2, MAPK10, TMEM126B, CLPP, B4GALNT3, PPP2R1B, HSPE1, FBXO9, GPS1, BAX, ELMOD3, FIG4, RPS27, PRPF39, RGL3, SKIC2, DOCK6, CRYAB, PSMA2, HEXA, NUP54, DDX23, CTSF, PARP9, DDB2, SEC24C, CSNK1D, EIF4G2, RMND5B, DAPK1, REC8, TCF4, ANK3, C1QTNF9B, PLA2R1, DALRD3, OGG1, RANBP3, ITGA3, FUS, ITGB4, STRADA, LONP1, ADA, KIAA1671, WDR73, SRRM2, EPN2, PPM1F, EXOSC8, NBEAL2, RASGRP2, VMA12, COPA, ARHGEF39, CLPTM1L, ZSCAN25, PLEKHJ1, TRPC4, CEP131, BECN1, FBRSL1, LSS, STXBP2, ACD, BLTP2, DDX1, RHOT2, RBM41, HMGA1, ULK2, SMPD4, BUD23, ALDH3A2, APTX, SIRT7, ARHGEF40, RIPOR1, NIT2, MRRF, EPCAM, CSTPP1, RPS27L, TYMP, RAB15, BAP1, RNASEH2B, DUS1L, HPS4, XPO1, NDUFS2, TUBA1A, A2M, GDI2, FXYD7, NOC3L, MYH11, PPP5C, IFT140, CTDNEP1, SLC22A5, BLVRB, DDX39A, CCN1, NTRK1, FASTK, ACO2, SF1, SNX27, MTF2, GLB1L3, NAA10, COQ6, CASP2, NDUFV1, ADAM9, COX7A1, CARM1, PLEKHH2, APBB1, GUCY1A1, C1D, DHX8, CCDC24, CLK1, ILF2, NARS1, TONSL, TARDBP, TAF1D, PFKM, PCSK4, ATG3, EIF3D, STRA6, TTC8, PIP4P1, UBXN6, TRPM7, CELSR2, CHCHD5, TUBGCP6, CUEDC1, CARS1, PML, ZNF154, EPS8L2, PRX, CCNJL, NDRG2, EWSR1, NADSYN1, SIRT6, AMBRA1, NICN1, RPL4, RNF215, BAIAP3, COPB2, PIGS, CDK11A, RAB26, PELP1, LRAT, TAMM41, ILK, USP5, HNRNPH3, KLF4, AFTPH, PACS2, EFCAB7, CCDC157, PEX1, VCP, SNAP23, FANCI, PPIE, CTSK, EDC4, PISD, ARHGEF18, GSS, RPS6KB2, REPS1, RAB11FIP1, NGDN, LZTFL1, PINK1, COQ8B, IQCK, ITGA5, NRP2, LRRC41, MAN2C1, FNBP1L, USP11, SRP54, C8G, BAZ2A, MAU2, ATP7B, FTH1, MANBA, ATP6V0B, COMTD1, IDH3A, DDX3X, UBXN11, ATG13, H3-3B, TMEM94, MTA2, DDX47, PI4KA, ABTB1, SLC9A6, UBA52, PNPLA6, RAB37, ULK3, SPAG4, CHTF18, KMT5C, ATAD3A, CCDC125, PTCD3, IRF7, NUDCD1, PHIP, FARP2, EIF2B5, ZFYVE19, PRRC2A, PAPOLG, CCNG1, UGP2, TEKT2, ARSA, SLC5A6, CHMP2B, HIP1R, OST4, MED12, HEY1, TTC5, EIF6, CD36, MAMDC4, LZTR1, MCAM, NOSIP, MRPL2, CHD4, SSC5D, FCSK, EIF3M, PLD3, NSG1, TRIM2, SLC33A2, PLAT, BCL3, FBXL22, ATOSB, ANAPC4, DLG1, C1orf159, YDJC, RPAP1, CKB, AARS1, DHRS1, RNF44, SASS6, ATR, ABCA2, SLC12A4, WDR48, PHGDH, NT5C, SCFD1, PTPN21, NDEL1, PGGHG, IRF9, RPS15, MAP1LC3A, IGHMBP2, SETD4, NBPF12, ARHGAP23, B4GALNT4, OSBPL7, DAP3, UQCRC1, BMAL1, QKI, OS9, PDXDC1, ZNF662, WDR12, ADAM17, TNRC6A, CLCN2, PTTG1, MED13L, ORMDL1, CCDC136, P2RX6, SIPA1L1, MT2A, MFAP4, TCIRG1, WWP2, C14orf93, GLA, RNF123, ZC3H11A, PORCN, PABPC4, PPP4C, VWA7, PRMT5, GPAA1, TIAL1, PLCB2, NPHP3, LTA4H, LIMD2, LCOR, RHPN1, ERCC3, SSB, EMG1, TERF2, SNRPE, TAB3, NUP62, SETD6, COL7A1, ZNF7, RPAIN, RPS20, SZT2, RPS10, KAT6B, NUDT17, OSGEPL1, CEP170, ATG16L1, ZNF383, ABCC5, PIK3CA, ZNF385B, ZFAND1, GALT, NKIRAS2, NAALAD2, AEBP1, PMEL, IFT22, ADM, DNHD1, POP5, TUBA4A, DENND5A, RPS28, COP1, KCNQ3, FSAF1, STX18, GLS2, BBS1, KCNH2, STARD3, SPINT2, PLEKHG5, ZNF653, RNF126, TMEM132A, NOP53, MATR3, TOM1, CTSA, AMDHD2, TNNT2, NSD1, CCHCR1, TMBIM4, NECAP1, ARHGAP45, BOC, SPG7, SH3BP2, ATP5MC1, RPS18, MRPL55, SNX16, PIAS3, RPL12, YIF1B, RIOK3, EED, GBP3, COASY, ARFGAP1, JAG1, MTMR11, NAPRT, SELENOM, MCM9, HERPUD2, ASXL1, SMTN, MCRIP2, MXD3, HSPH1, NECAP2, NT5C3B, COL6A3, TCF7, DBN1, PRR19, TTC31, MAN2B1, LAS1L, NFKB2, PTPRS, EIF3F, FLNB, ATP5F1D, DYNLL1, BCAM, NUDT22, SRSF5, DDX46, EIF3G, MFAP2, ETHE1, KCNMA1, LAT, NRBP2, METTL23, ARAP1, DERL3, ZNF593, CALB1, IFT172, TCF25, CBARP, PTPN6, ABCB6, RPL3, PLPPR3, NSMCE1, PRC1, INPP5J, SEC14L1, TGFBI, LAMA1, DRAP1, NDRG4, NEIL2, HMBS, SPECC1L, TASOR2, ZFC3H1, UBL5, EXOSC3, QRICH1, ATG16L2, RPS9, MIER1, RRAS, SSX2IP, GSDMD, ALDH16A1, FANCA, DHX37, MAD2L2, CPSF7, INTS8, NUP214, PTBP1, NCAPH2, PTPRF, VDAC2, SRP14, RAD52, FZR1, AUP1, EMD, MRPL20, EEF1A1, SYNE1, NEDD4L, RBM33, STING1, THADA, SAT2, ZNG1A, ZFP69B, GPAT3, MCM3AP, H2AZ1, HDGF, CFAP410, ACAD9, RNPC3, NAT9, UNC45A, FSTL3, SAFB, AMHR2, SCYL1, TUBGCP4, MYL6, CEP120, DPF1, GABARAPL1, ZNF446, COPG1, PPIL2, INTS3, SFT2D1, TMEM214, ZNF181, SNRNP25, WDR74, SLC29A1, BTN3A1, PPFIA4, LMLN, ELP5, CDC42SE1, SRSF4, DPY19L3, B2M, STAT5B, UCK1, DPH1, FES, FLOT1, DCDC1, TSC2, G3BP2, YWHAB, TRIM66, MAF1, DHPS, EHMT1, NOL8, TINF2, PSMC2, DDX41, SYNM, RPS4X, DLG4, TPM1, SREK1, CERT1, SPAG8, ILF3, MPPE1, P2RX4, RNF40, SBF1, AP3D1, UBXN4, FXR1, MIF4GD, PRIM1, CTSC, NEURL4, NSMF, AK2, MAST2, COMMD7, CRACR2B, TIMELESS, PDCD6, FAM76B, RPS27A, PHF19, LSM7, DBNL, PARP1, DNAJC4, EIF3B, TRAPPC4, ATG4D, PKN1, THOC1, CTPS1, NCKIPSD, CD55, GTPBP3, BRMS1, PXDN, KPNB1, GGNBP2, IKBKB, MMP23B, SEPTIN7, TSPAN17, SMYD2, PRPF40B, OGT, RACK1, SLX4, HSPA4, CTCF, DPP9, MOSPD3, PSMD13, ADGRD1, TMEM234, DENND4B, TTLL3, RBMX, NELFCD, THUMPD1, RPRD1A, EML3, MOCS2, EHMT2, CEP95, FTSJ3, TECR, ABHD16A, POMT2, SYT8, ARFRP1, PROSER3, SRRM1, CCDC82, DDX27, POLR2I, ALKBH2, MAP3K1, RNF213, SPTAN1, DNAH1, HDAC6, MUTYH, SPRYD3, CARS2, TSPYL2, ARHGAP35, RRP8, AGER, ACP2, RELT, RANGRF, TRIM16, ABHD14A-ACY1, USE1, DVL2, TNFRSF10B, GBA1, TSEN54, NEMF, NEXN, METTL17, NKTR, CARD19, SEC31B, GSAP, OSBPL2, UBE2D3, PSME1, CTNNB1, WDR81, CREB3L4, MVD, HIRIP3, AP1G2, CUL9, ACTG1, CELSR3, HGS, PLK3, C1R, APC2, TMEM91, POLK, TK2, DERL2, DXO, FMO5, SLAIN2, TUBA1B, KIF2A, MTHFD1, PPP2R2A, VPS13D, ACTR10, TMUB2, IDE, SLC66A1, GFAP, MECR, GGH, CACTIN, CARMIL2, IFI16, ADGRB2, TMEM120A, SYNE2, ARID1A, ASCC2, RBCK1, RPS2, KTN1, ARHGAP4, RHBDF1, ETV4, POLR2E, PCNX2, IL17RC, JMJD8, INTS6L, PTDSS2, STMN1, RNPEPL1, STAG3, C6orf136, ITSN2, WAC, THOC5, ABL2, YKT6, RAD23A, SGSM2, OVGP1, KPNA2, WDR90, PREX1, ADA2, MARF1, AKAP8L, MYL7, LGI4, POLM, SLC25A11, FTSJ1, SSH3, RASSF4, EFEMP2, STIL, PARN, SUOX, ASAH1, DNAJB2, WDR46, HAUS5, RASSF7, RBBP7, DCXR, ITGA7, MAPKBP1, SLC27A1, CHI3L1, PSMB4, ESYT3, CDK2, LARS1, RTTN, CYP3A5, NDUFA10, DDX3Y, ATG9A, FBXW5, IMP4, CIZ1, HACL2, NR1H3, INTS11, DNAH11, SLC35B1, IFT122, ATRX, PSMD8, LRTOMT, ZNF517, FXYD1, MICALL2, OGFOD2, NAA25, HRAS, TPPP3, MAP3K7, CIRBP, TJP2, ENTREP1, HNRNPUL1, KRIT1, MRPS22, ARHGEF1, NME4, LMBR1L, EFS, NONO, TMEM116, ZDHHC13, TRNAU1AP, GMPPA, ERLIN1, USP15, DCAF11, ACAD10, NBPF14, DEDD, SHKBP1, TIMM21, CREB3, HYOU1, TMTC4, WDR13, PPIA, RPL10, ABHD11, MACROH2A2, MFF, PNPO, RCCD1, CHTOP, BOLA3, PRDM5, HK1, SIGMAR1, FLAD1, MFSD8, PPIG, RPLP0, THAP7, COG2, MAP2K2
